Paper: PMC9122831
Source: Rummagene, which extracts columns of genes from supplementary tables. Genes are given as human symbols even where the study used another organism, and not in the table's order.

Column: can-21-0810_supplementary_table_s4_supps4.xlsx-262210_3_supp_7559183_r32ff6-symbol
Caption: Click here for additional data file
Genes (103): ABCC10 ACTN1 ACTN4 AHSA1 ANAPC5 ANKRD17 ANKRD52 ARFGAP3 ARHGEF40 ATP2C1 AURKAIP1 BCL2L11 BCLAF1 C21orf91 C6orf62 CDC5L CGAS CTBS CTSZ CYBA DNAJC15 DOCK5 DPP7 DUSP22 ETFA FBXO11 FBXW5 GBP2 GNAS HEATR1 HERC1 HK2 HNRNPF IER2 IMP3 IRF2BPL IRF7 ITGA4 KDM5B KHNYN LRIF1 MAP1S MEST MFSD12 MKI67 MKNK2 MTOR NDUFS1 NEK9 NIN NOTCH1 NT5C2 OSER1 PDLIM1 PFKP PLBD1 PLXND1 PPM1G PPP1R15A PSMD5 RAD21 RAF1 RBM27 RHOB RIC1 RNF149 RPS6 SBF1 SDR39U1 SGPL1 SIGIRR SLFN11 SLK SMARCA5 SMG1 SNRNP200 SON SPON2 SSRP1 SYCE1L TASOR2 TEKTIP1 THEM4 THUMPD3 TMBIM1 TMED5 TMEM185B TRIP12 TUBB6 UBQLN1 UBR5 VIM VPS13C WAPL WDR91 XRCC3 ZEB2 ZFP91 ZMIZ2 ZNF207 ZNF274 ZNF518B ZNF664

Column: can-21-0810_supplementary_table_s3_supps3.xlsx-262210_3_supp_7559182_r32pp6-symbol
Caption: Click here for additional data file
Genes (96): ABCC10 ACTN1 ACTN4 AHSA1 ANAPC5 ANKRD52 ARFGAP3 ARHGEF40 ATP2C1 AURKAIP1 BCL2L11 BCLAF1 BRD1 C21orf91 C6orf62 CDC5L CGAS CTSZ CYBA DNAJC15 DOCK5 DPP7 DUSP22 ETFA FBXO11 FBXW5 GBP2 GNAS HDLBP HEATR1 HK2 HNRNPF HOOK2 IER2 IMP3 IP6K2 IRF2BPL IRF7 ITGA4 MAP1S MEST MFSD12 MKI67 MKNK2 MTOR NDUFS1 NEK9 NIN NOTCH1 NT5C2 OSER1 PCSK6 PDE4DIP PDLIM1 PFKP PLXND1 PPM1G PPP1R15A PPP1R37 PSMD5 RAD21 RAF1 RHOB RIC1 RNF149 SBF1 SGPL1 SLK SMARCA5 SMG1 SNRNP200 SON SPON2 SSRP1 SSU72 SYCE1L TASOR2 TEKTIP1 THEM4 THUMPD3 TMBIM1 TMEM185B TRIP12 TUBB6 UBR5 VIM VPS13C WAPL WDR91 XRCC3 ZEB2 ZFP91 ZMIZ2 ZNF207 ZNF274 ZNF664
